Paper: PMC8241591
Source: Rummagene, which extracts columns of genes from supplementary tables. Genes are given as human symbols even where the study used another organism, and not in the table's order.

Column: mmc1.xlsx-Sheet1-Gene_symbol
Caption: Supplementary data 1
Genes (145): DSC3, TRIP13, KLK8, CDC25A, PAX8, CCNE1, CTHRC1, LIN28B, EPCAM, SOX17, MMP1, FGF18, MUC1, PGR, MTUS1, SCGB2A1, CEMIP, TFAP2A, POTEM, PLA2G4A, PCDH9, HSPB3, TFPI, CEP55, LPAR3, CDH6, KITLG, BCL2, PCDH17, FANCA, LGALS8, NEFH, MICALL2, PDGFD, MMP7, RSPO1, VGLL3, MAGEA11, ESM1, BNC2, ELF3, AKAP12, EZR, BAMBI, SPOCK1, NELL2, CAV1, VIM, ANGPT2, WNT2B, CP, NTS, FILIP1, CLDN3, FGF9, STC2, AURKA, AGR2, POTEE, CLDN1, PTPRC, SFRP1, CDKN2A, MECOM, NXPH2, EHF, TSPAN12, FABP4, MSX1, TRPC1, NES, SLC52A2, ALDH1A2, NDN, BLM, GNGT1, ST6GALNAC1, RRM2, FOXM1, CDC6, PROCR, L1CAM, EFEMP1, SIX1, HPGD, SFN, ADH1B, CFH, HMMR, DPYD, TCEAL7, C4BPA, SST, TPX2, SNCA, IL18, BCHE, PSD3, WNT7A, AGTR1, HOXD8, TMPRSS4, NEK2, PTPRZ1, TOP2A, BUB1B, ADGRG1, SLC4A11, SEMA3F, PTTG1, FGF13, GFPT2, PRAME, NR2F6, GATA6, S100A1, TCF21, BUB1, CYP3A5, HAPLN1, CNTN4, CPE, MAGEA1, PRR11, SLC2A1, MET, PSAT1, ZWINT, BMP2, HSD17B2, WFDC2, PROS1, TFPI2, MELK, CHGB, SFRP2, HMGA1, CD24, BIRC5, CALB2, FZD7, MKI67, RGS4, FOLR1, CKS2
